Gene lists read by software from the paper's tables and supplementary files (Rummagene). Names were converted to human gene symbols, whatever the organism studied; row order is not kept.

Genes (153): ABCA4, ABCG2, ABLIM2, AFAP1L1, AHNAK, ALDH8A1, APOO, ARHGEF16, ARID3A, ARMC9, ARSG, ASAP3, ASPSCR1, AXIN1, BAIAP2L1, BCAR3, BZW2, C1QTNF6, CCNB2, CCNE1, CDK7, CEP128, CHLSN, CHRM5, CHSY1, CILK1, CMIP, COL4A2, COTL1, CSF2RB, CSGALNACT1, CSH1, CYP11A1, CYRIA, DLX4, DNM2, DOCK5, DPRX, EEFSEC, EFNA1, ELF4, ESRRG, FAM156A, FAM178B, FHL2, FHOD3, FLNB, FNDC3B, FOXJ3, FSTL3, GAA, GATA3, GNA12, GPR156, GPR32, GPR78, GRB2, GRHL1, GRK4, HCAR2, HEG1, HIP1, HPCAL1, HS6ST1, HSPG2, IFT88, IL1RAP, IQSEC1, IRF2BP2, ITIH5, KCNQ1, KLF6, KRT19, KSR1, LIMA1, LINGO2, LRCH1, LRRC32, LRRFIP1, MAPT, MBD3, MED16, MGAT3, MGLL, MOB3A, MYL10, MYO9B, NAV2, NCF4, NECTIN4, NMNAT2, NOTUM, NR6A1, NRIP1, NUP153, OPA3, OR5H1, PARVA, PDE4D, PKD1L2, PLPP7, PPFIBP2, PRKAG2, PRKCE, PSG1, PSG11, PSG2, PSG6, PSG7, PSG9, PTK2B, PTPN3, PTPRE, PTPRF, PXN, RAB8B, RAD23B, RAD51B, RAPGEF1, RILPL1, RXRA, SH3BP5, SH3PXD2B, SKP2, SLC12A8, SLC2A14, SLCO4A1, SMAD3, SMYD3, SYN3, SYNE3, TACC1, TBC1D10A, TCF7L2, TEAD1, TEAD3, TENM3, TET3, TEX14, TFPI, TLE6, TLN1, TNFRSF8, TNS3, TRIM71, TSPAN14, UBASH3B, VAC14, VGLL3, VPS13D, VTI1A, WIPF1, ZNF331
Column: 41467_2024_45669_MOESM6_ESM.xlsx-MED1_EVTD8-Overlap_Genes

Genes (475): ABCA1, ACACB, ACKR3, ACOT11, ACOXL, ACSS1, ADGRE2, ADGRF4, ADGRL3, ADHFE1, ADPRM, AFF1, AGAP1, AGO2, AGPAT3, AGPAT5, AHDC1, AHR, AIG1, ALOX12B, ALOX5, ALOXE3, ALPP, AMT, ANGPT2, AOC1, APMAP, APOBEC2, APOL4, APOOL, AQP3, ARAP2, ARAP3, ARG2, ARHGAP26, ARHGAP42, ARHGEF10L, ARL4A, ARNT2, ARRB1, ARRDC3, ASB13, ASB2, ASNS, ATF3, ATP10D, ATP2B4, ATP2C2, ATP6V0A1, BACE2, BCL2, BCL7A, BCL9L, BCORL1, BDKRB2, BEX2, BSPRY, BTG1, BTG2, C1orf50, C9orf72, CA12, CABYR, CACNA1C, CACNA2D3, CASP4, CASTOR2, CAVIN1, CCDC127, CCK, CCR7, CCSAP, CCSER2, CD200, CDA, CDH26, CDKN1A, CDO1, CEP85, CERS3, CFAP251, CLCN4, CLCN6, CLDN1, CLGN, CLIC5, CLIP4, CLMN, CLNK, CNBD2, CNGB1, CNNM4, CNOT12, COBLL1, COLEC12, COX7C, CPD, CRACD, CREB3L1, CRIM1, CRYAB, CRYBG2, CST1, CTH, CTSE, CTSH, CUL9, CUZD1, CXCL17, CYP19A1, CYP1A1, CYP1B1, CYP26A1, CYP2J2, CYP8B1, DAB2, DDIT3, DDR2, DEGS2, DEPDC1B, DEPP1, DGKD, DHRS9, DLG3, DLGAP2, DNAJB5, DNER, DPEP2, DUSP16, DYSF, EGFR, EGLN3, EGR1, ELK1, ELOVL7, EMP2, ENG, ENPP4, EPHA2, EPHX1, EPS8L1, ERCC4, ERO1B, ERV3-1, ERVFRD-1, ERVV-1, ERVV-2, ESYT2, EXPH5, FAM107B, FAM156B, FAM167A, FAM171B, FAM184A, FAR2, FAT1, FBXL16, FLNC, FLT1, FLVCR1, FMN1, FMNL1, FNDC3A, FRZB, FUT3, FYN, GADD45B, GALNT2, GAREM1, GARIN5A, GCNT1, GDA, GDF15, GDPD5, GFPT2, GJB3, GLCCI1, GLDN, GNG11, GOLT1A, GPC3, GPR157, GPR160, GPRC5A, GPRC5C, GPT2, GRAMD4, GUCY2F, H1-2, H2AC11, H3C14, H4C8, HADH, HK2, HLF, HMG20B, HOOK1, HSD11B2, HSDL1, HSPB7, HSPB8, HYAL1, IFRD1, IGSF5, IL20RB, IL4R, IL9R, INHBA, INPP5J, IQGAP2, IRS2, ITGB3, ITGB4, ITPR1, JAG1, JAM2, JRK, KATNBL1, KAZN, KCNJ2, KCNK1, KDM7A, KIAA1549, KIF17, KIF2A, KIF5A, KIT, KLHDC7B, KLLN, KREMEN1, KRT80, LCOR, LDAF1, LEP, LGALS13, LGALS14, LGALSL, LIMCH1, LIMS4, LINGO3, LIPE, LIPH, LMCD1, LRATD2, LRP11, LRP4, LRRC69, LY6D, MADD, MAN1C1, MAOA, MAPKAPK3, MED12L, METTL25B, MFSD12, MFSD6, MIB2, MISP, MKNK2, MME, MMP11, MMP12, MMP20, MNMIP1, MOCOS, MPZL3, MT-ATP6, MT-ATP8, MT-ND1, MT-ND2, MT-ND4, MT-ND4L, MT-ND5, MT-ND6, MTMR4, MTUS1, MUC20, MXD1, MYH14, MYLK, MYSM1, NBL1, NCEH1, NCR3LG1, NDRG1, NECTIN3, NECTIN4, NEDD9, NEURL1, NHSL1, NHSL3, NIBAN1, NOS3, NOTCH3, NPAS2, NPC1, NPFFR2, NPNT, NRP1, NT5E, NUP210, OSMR, OTUB2, OTUD3, PADI1, PAEP, PAK3, PAPPA, PCDH1, PCK2, PDE4D, PHACTR2, PLCXD2, PLEC, PLEKHA6, PLEKHH1, PLIN4, POU2F3, PRDM1, PRKCE, PRLR, PROM2, PSAT1, PSG11, PSG2, PSG3, PSG4, PSG5, PSG6, PSG7, PSG8, PSG9, PTEN, PTPN21, PTPRR, RAB11FIP2, RAB25, RAI14, RAP1GAP, RARRES1, RASA4, RASA4B, RBBP8, RDH13, REEP3, RELL1, RFTN2, RGPD5, RHOBTB1, RHOBTB3, RHOF, RIPOR2, RMND5A, RNF141, RNF145, RNF39, RRAGD, RS1, RTTN, SACK1D, SACS, SCARB1, SCCPDH, SCIN, SEC11C, SEMA3B, SEMA4D, SEMA6A, SFXN5, SH2D5, SH3TC2, SHANK2, SHB, SIGLEC6, SKIL, SLC20A1, SLC25A30, SLC26A1, SLC2A12, SLC30A3, SLC31A2, SLC38A6, SLC40A1, SLC44A1, SLC67A2, SLC68A1, SLC6A20, SLC6A3, SLC6A8, SLC7A10, SLC7A8, SLC8A2, SLCO2A1, SMAD6, SMAD7, SMIM3, SMIM5, SORBS1, SORL1, SPDYE8, SPIRE2, SPSB1, SRPX2, SRSF5, STAT5B, STBD1, STC2, STEAP4, STON1, STRA6, STS, SVEP1, SVIP, SYN1, SYT1, SYT12, SYTL3, TACC2, TAPT1, TBC1D8, TCP11L2, TEX30, TFPI2, TGM1, THSD7A, THUMPD3, TM4SF1, TMEM123, TMEM140, TMEM161B, TMEM187, TMEM209, TMEM40, TMEM79, TMEM86A, TMPRSS9, TNFAIP8, TNFRSF10B, TNFRSF12A, TNFRSF1B, TNFSF12, TP53INP2, TPRA1, TREML2, TRIM55, TRIM58, TTC39A, TTR, TTYH1, TUBA4A, U2AF1, UCK1, UPK1B, USF3, VIPR1, WNK2, WNT1, WNT9B, XG, YPEL4, ZBTB44, ZDHHC1, ZFHX2, ZMYM5, ZNF121, ZNF165, ZNF292, ZNF33B, ZNF385A, ZNF419, ZNF426, ZNF510, ZNF554, ZNF703, ZNF75A
Column: 41467_2024_45669_MOESM7_ESM.xlsx-Sheet1-Supplementary_Data_4_DEGs_upon_KD_of_EVT_TFs

Genes (969): AACS, AADACL3, AARSD1, ABCA7, ABCC10, ABHD15, ABRACL, ACTB, ACTN1, ADA, ADAM15, ADAM19, ADAM22, ADAM8, ADAMTS1, ADAMTS4, ADAMTSL4, ADAP2, ADGRA3, ADGRB2, ADH5, ADISSP, AFAP1, AFAP1L1, AGPAT1, AGPAT4, AGRN, AIDA, AIF1L, AK5, AKT1, ALDH1B1, ALDH2, ALDH3B1, ALDH7A1, ALDH8A1, ALKBH7, ALS2CL, ALYREF, AMIGO2, AMN, ANKDD1A, ANKRD13A, ANKRD24, ANKRD50, ANKRD6, ANKS6, ANLN, ANPEP, ANTXR2, AP1M2, APAF1, APBB1IP, APLP1, APOBR, APOL6, ARHGAP10, ARHGAP11A, ARHGAP28, ARHGAP31, ARHGAP4, ARHGDIB, ARHGEF10, ARHGEF2, ARPC1B, ARPC4, ARPC5, ARPIN, ARSA, ARSB, ARVCF, ASAP3, ASCL2, ASIC1, ASPH, ASPSCR1, ASXL1, ATOH8, ATP11C, ATP2B1, ATP7B, ATXN10, AVEN, AXIN1, B3GALNT1, B3GNT7, B4GALT2, B4GALT4, B4GALT7, BAIAP2L1, BATF2, BDH2, BEAN1, BNC1, BORCS6, BSCL2, BTN3A1, BTN3A2, C12orf75, C1QTNF12, C1QTNF6, C1orf105, C6orf141, C8orf82, CA2, CACNB3, CALD1, CAMSAP1, CAPG, CAPN2, CAPNS1, CARD10, CASTOR1, CAV1, CAV2, CAVIN3, CAVIN4, CBL, CCDC134, CCDC80, CCDC85C, CCDC92, CCHCR1, CCNB1, CCNE1, CCNG2, CCNYL1, CCR1, CD151, CD24, CD276, CD7, CDC42EP2, CDC42EP5, CDCA4, CDH1, CDH23, CDH3, CDK17, CDK7, CDV3, CEACAM1, CENPX, CEP170, CHD1L, CHD3, CHMP1B, CHRM5, CHST10, CHST14, CHST7, CILP2, CIMAP1B, CISD3, CKAP2, CKAP4, CKS1B, CLDN23, CLEC7A, CLSTN3, CMC4, CMKLR2, CMTM3, CNN2, CNP, COL21A1, COL4A1, COL4A2, COL5A1, COL5A2, COL9A3, COLGALT1, CORO7, CPED1, CPNE8, CPXM1, CRACDL, CRIP1, CRTAP, CSH1, CSH2, CTAGE6, CTNNAL1, CTSO, CUX1, CXCR4, CYFIP2, CYP26B1, CYS1, DBN1, DBNL, DCBLD2, DCTD, DCTPP1, DCXR, DDX60, DDX60L, DECR2, DEFA1, DENND2A, DEPDC7, DFFB, DHRS3, DHX58, DIMT1, DIO2, DIPK1B, DKK3, DLX5, DLX6, DNAAF5, DNAAF9, DNAJC15, DNAJC25-GNG10, DNLZ, DNM2, DNPEP, DOCK5, DOK1, DOK4, DPEP1, DPP3, DPPA4, DSEL, DTD1, DTX3L, DTX4, DUSP23, DYNC1LI1, ECHS1, ECI2, EEF2K, EFHD2, EFNA1, EFNA4, EFNB1, EHBP1, EHD2, EID1, EIF2AK2, EIF2AK4, EIF2B3, ELF4, ELOVL2, EMB, ENDOG, ENO1, EPHB3, EPOP, EPOR, EPSTI1, ERAP1, ERCC2, ERICH5, ERP27, ERVH48-1, ERVMER34-1, EVI5L, EXTL3, F12, F8A2, FAAP20, FABP5, FADS2, FAM110A, FAM110B, FAM117A, FAM162B, FAM171A2, FAM174B, FAM78A, FAM81A, FAT2, FBLIM1, FBXO2, FBXO38, FBXW8, FCGRT, FERMT1, FERMT2, FES, FGFR1, FGFR3, FGFRL1, FHL2, FHL3, FHOD3, FIGNL2, FJX1, FKBP7, FKBP9, FLNA, FLOT2, FLRT3, FLT4, FLYWCH1, FN1, FNDC3B, FNIP2, FOS, FRYL, FSTL1, FSTL3, FUOM, FUS, FUT4, FYB1, GAA, GADD45A, GALK1, GALM, GALNT1, GALNT7, GAREM2, GATA6, GBE1, GBP1, GBP3, GCH1, GCSH, GDF11, GGTA1, GIT1, GJA5, GLB1, GLDC, GLIPR1, GLUD1, GMFB, GMIP, GNAL, GNB4, GNB5, GNG10, GNPDA1, GOLIM4, GPATCH11, GPBAR1, GPC1, GPR132, GPR146, GPR161, GPX8, GRB2, GREB1L, GSR, GSTP1, GYG2, GYS1, H3C4, HACD4, HAGHL, HAPLN3, HAS3, HCAR1, HCFC1R1, HELZ2, HERC5, HERC6, HES4, HGH1, HIF1A, HINT1, HIP1, HLA-B, HLA-C, HLA-E, HLA-F, HLA-G, HMGN3, HNRNPA3, HOXA1, HPGD, HPS1, HS6ST1, HSD17B14, HTRA1, HTRA4, HUNK, HYCC1, HYI, IAH1, ICA1L, ICAM1, ICAM3, ID4, IDH1, IDH2, IFI27, IFI35, IFI6, IFIH1, IFIT1, IFIT2, IFIT3, IFIT5, IFITM1, IFITM3, IFNAR2, IGFBP2, IGSF8, IKBIP, IKBKE, IL10RA, IL17D, IL1R1, IL20RA, IL6ST, IMPA1, IMPDH1, INAVA, INPP4B, INTU, IPMK, IPO4, IQSEC2, IRF7, IRF9, IRX2, ISG15, ISM2, ISOC2, ITGB8, ITIH5, ITLN1, ITPA, ITSN2, JAG2, JAM3, JAZF1, JOSD2, JPH2, KANK4, KAT14, KCNK12, KCNK4, KCTD12, KISS1R, KLF6, KLF8, KLHL2, KLHL30, KLHL5, KLRG2, KMT5C, KNL1, KRT19, LAMA4, LAMB1, LAP3, LASP1, LDLRAD3, LGALS1, LGALS3, LGALS3BP, LHFPL6, LHX2, LIF, LIMA1, LIMS1, LIMS2, LIX1L, LMF2, LMNB1, LOXL1, LOXL2, LPAR2, LPGAT1, LRFN4, LRRC3, LRRC32, LRRC45, LRRC8C, LRRFIP1, LTBP1, LTBP4, LTK, LVRN, LY6E, LZTS1, MAGED1, MAGED2, MAGED4, MAGED4B, MAN1B1, MAP3K3, MAP3K5, MAP3K6, MAP4, MAP4K4, MAP7D3, MAPK12, MAPK3, MAPK8IP2, MAPRE2, MARVELD1, MATCAP1, MBOAT1, MBOAT2, MCAM, MCRIP1, MED16, MEIS2, METRN, MEX3B, MGAT2, MGAT3, MGAT5, MGAT5B, MGLL, MICAL1, MICAL2, MICAL3, MICB, MMP14, MMP19, MMP2, MORF4L2, MOSPD3, MOXD1, MPHOSPH9, MRC2, MRLN, MRPL23, MRPL28, MSH6, MSN, MSRB3, MST1, MTCL2, MTG1, MTMR2, MTMR9, MTURN, MX1, MXRA7, MYADM, MYBL2, MYCL, MYH10, MYL4, MYL9, MYO18A, MYO1B, MYO1E, MZT2A, N4BP3, NAGLU, NAV1, NAV2, NBPF15, NCALD, NCKAP5L, NCOA1, NCS1, NDE1, NEK6, NET1, NFATC1, NFKB1, NHS, NIT2, NKX3-1, NLGN1, NLGN2, NLN, NME4, NOS2, NOTCH2, NOTUM, NPAS1, NR2F2, NRIP1, NRM, NRXN2, NSMF, NT5C, NTN4, NUAK2, NUDT14, NUDT18, NXPE3, NXPH3, OAS1, OAS2, OAS3, OAT, ODC1, OGFR, P2RX4, P3H1, P4HA1, P4HA2, PAFAH1B3, PALLD, PALM, PAPSS1, PARP1, PARP12, PARP14, PARP4, PARP9, PARVA, PAX8, PCDHGB4, PCDHGB5, PCDHGC3, PCSK1N, PCSK5, PCSK6, PCSK7, PCYOX1L, PCYT2, PDCD1LG2, PDE4A, PDE6H, PDGFRL, PDLIM1, PDZD7, PEA15, PFKFB4, PFKP, PFN1, PGGHG, PGM2L1, PHKB, PIP4P2, PIPOX, PKD2, PKN1, PKP4, PLA2G10, PLAC8, PLCD4, PLCE1, PLCG1, PLEKHG4B, PLK2, PLOD1, PLOD3, PLPPR3, PLS3, PLSCR1, PLSCR3, PLTP, PLXDC2, PLXNB1, PLXNB2, PNPT1, POFUT4, POMC, PPFIA3, PPFIBP2, PPIA, PPM1F, PPM1J, PPM1N, PPP1R18, PPP1R3D, PPP2R1B, PPP4R4, PRAG1, PRC1, PRCP, PRDM5, PRICKLE3, PRKCI, PRKG1, PROCR, PRORP, PROSER2, PRPF3, PRPS1, PRR15, PRSS21, PRSS22, PRUNE2, PRXL2C, PSMB10, PSMB8, PSMB9, PSRC1, PTH1R, PTK2B, PTMS, PTN, PTPN13, PTPN3, PTPRD, PTPRE, PTPRF, PTPRG, PTPRS, PVR, PXDN, PXN, PYCR1, PYCR3, RAB20, RAB24, RAB29, RAB30, RAB3C, RAC3, RALBP1, RALGPS2, RAP2B, RASGRF2, RASSF1, RASSF2, RBFOX2, RBPMS, RCCD1, RCN3, RECK, RECQL, REPS2, RGPD6, RHOBTB2, RHOC, RHPN2, RIGI, RILPL1, RIMBP3, RIOX1, RNF144B, RNF157, ROBO1, ROGDI, RPL22L1, RPP25, RPS6KA1, RPS6KA4, RPUSD3, RRAS, RRM2, RRP9, RTL5, RTN2, RTN4R, RUNX1, RYR3, S100A10, SACK1H, SAMD4A, SAMD9, SCARA3, SCARF2, SCFD2, SCUBE1, SDK2, SELENOM, SEMA3C, SEMA4B, SEMA4C, SEMA4F, SEMA4G, SEMA6B, SEPTIN10, SEPTIN11, SERPINB6, SERPINB9, SERPINH1, SFRP1, SFTPD, SH3BGRL3, SH3PXD2A, SH3PXD2B, SHF, SHISA5, SHLD2, SHROOM4, SHTN1, SINHCAF, SKIC3, SKP2, SLC12A2, SLC12A9, SLC15A3, SLC16A2, SLC16A9, SLC1A1, SLC25A15, SLC25A19, SLC25A29, SLC27A1, SLC29A1, SLC29A2, SLC2A10, SLC2A13, SLC35G1, SLC36A1, SLC39A4, SLC4A11, SLC4A7, SLC66A3, SLC6A11, SLC6A17, SLC7A7, SLC8A3, SLCO4A1, SMAD3, SMIM1, SMOX, SMTN, SMYD2, SNAI1, SNAPC2, SNRPF, SNTA1, SNX12, SNX7, SOAT1, SORBS3, SORD, SOWAHC, SOWAHD, SOX4, SP100, SP110, SPAG1, SPARC, SPATA20, SPIN4, SRD5A3, SSBP3, ST3GAL2, ST6GAL1, ST6GALNAC2, STARD3NL, STAT1, STAT2, STX2, SULT1A1, SULT1A2, SUN2, SUOX, SUV39H2, SVIL, SYBU, SYNE1, SYNE3, SYT8, TACR3, TAF5L, TAGLN2, TANC2, TAP1, TAP2, TAPBP, TAX1BP3, TBC1D4, TBCB, TCEAL4, TCF7L1, TCF7L2, TDRD7, TEAD1, TEAD2, TECPR1, TESK1, TET3, TFAP2C, THRB, TIAM2, TIMP1, TLN1, TMC3, TMC4, TMEM132A, TMEM14A, TMEM158, TMEM160, TMEM164, TMEM165, TMEM200A, TMEM256, TMEM64, TMEM9, TMSB10, TMSB4X, TMTC4, TNNI2, TNNT1, TOP1MT, TP53I11, TP53I13, TPGS2, TPK1, TPM1, TPM2, TPM3, TPP2, TRABD2A, TRAM2, TRIL, TRIM14, TRIM21, TRIM38, TRIM6-TRIM34, TRIM65, TRIM69, TRIM71, TRIP6, TRO, TRPV4, TSPO, TTC39C, TTYH3, TUB, TUBA1B, TUBA1C, TUBB, TUBB2A, TUBB6, TXNDC5, TYMP, UBA7, UBASH3B, UBE2L6, UBE2S, UBL3, UBTD1, UBXN11, ULK2, UNC93B1, UQCR11, USP18, USP44, UXS1, VANGL1, VASP, VAV2, VAX2, VGLL4, VKORC1, VOPP1, VPS13C, VWA1, VWF, WDR41, WDR86, WIPF1, WWC2, XRCC4, YBX1, YEATS2, ZBTB33, ZBTB42, ZBTB9, ZC3HAV1, ZDHHC13, ZFP42, ZFP64, ZFP82, ZFYVE9, ZNF124, ZNF213, ZNF275, ZNF358, ZNF395, ZNF428, ZNF439, ZNF440, ZNF587B, ZNF641, ZNF699, ZNF771, ZWINT
Column: 41467_2024_45669_MOESM7_ESM.xlsx-Sheet1-Unnamed_1

Genes (980): A2ML1, AASS, ABAT, ABCA4, ABCC2, ABCC5, ABHD15, ABLIM1, ACE2, ACHE, ACSF3, ACTA1, ACTA2, ACTC1, ACTG2, ACVR1B, ADAMTSL5, ADCY9, ADD3, ADGRG1, ADGRL2, ADGRL3, ADIRF, ADORA2A, ADRA2C, AFAP1L2, AGPAT3, AGRN, AK4, AKAP12, AKAP6, ALDH1A3, ALDH3A2, ALDH4A1, ALS2CL, AMIGO1, AMN, AMOT, ANK1, ANKEF1, ANKH, ANKRD1, ANKRD2, ANKRD33B, ANKRD44, ANLN, ANOS1, ANTXR1, ANXA3, ANXA8, ANXA8L1, AP1S3, APBB1, APMAP, APOBEC3B, APOBEC3C, APOL1, APOL6, ARFGEF3, ARG2, ARHGAP11A, ARHGAP18, ARHGAP22, ARHGAP23, ARHGAP35, ARHGAP39, ARHGAP44, ARHGEF17, ARHGEF18, ARL15, ARL17A, ARL2BP, ARSI, ART4, ARX, ASAP2, ASF1B, ASXL1, ATAD2, ATF5, ATP6V0E2, ATP8B1, ATXN1, AURKA, AXL, B4GALNT3, B4GALT6, BACH2, BAG2, BAMBI, BARD1, BARX2, BCAM, BCAN, BCAT1, BCOR, BEND7, BICDL1, BID, BIN1, BIRC3, BIRC5, BLM, BMP6, BMP7, BMPR1A, BSPRY, BTBD3, BTC, BTN2A2, BUB1, C19orf33, C1orf116, C1orf226, C1orf50, C6orf132, CA8, CACNG4, CADM1, CARD11, CASK, CASP10, CASZ1, CAVIN1, CAVIN2, CBX6, CBX8, CCBE1, CCDC102A, CCDC120, CCDC18, CCDC24, CCDC54, CCDC81, CCDC88C, CCIN, CCL28, CCN1, CCN2, CCNA2, CCNB2, CCND2, CCNE2, CD44, CD6, CD74, CD82, CD83, CD99, CDA, CDC20, CDC25A, CDC42EP3, CDC6, CDCA5, CDCA7, CDCA8, CDCP1, CDH3, CDIP1, CDK1, CDK14, CDK6, CDKN2A, CDKN2B, CDT1, CENPE, CENPF, CENPN, CENPV, CENPW, CEP250, CEP55, CERS4, CFD, CGN, CHAF1B, CHD7, CHDH, CHEK1, CHML, CHORDC1, CHRNB1, CHST15, CHST6, CISD1, CITED4, CLDN1, CLDN11, CLDN3, CLDN6, CLSTN1, CLTRN, CLU, CMTM7, CNBD2, CNN1, CNN3, CNTNAP1, COBL, COL12A1, COL17A1, COL18A1, COL1A2, COL3A1, COL4A5, COL6A1, COLEC12, CORO2B, COX19, COX7C, CPAMD8, CPNE2, CRACDL, CRB3, CREBBP, CRIM1, CROT, CRYZ, CSF1, CSPG5, CSRP2, CST6, CSTF2, CTAGE15, CTDSPL, CTNNAL1, CTXN1, CUEDC1, CXADR, CXCL16, CYGB, CYP2S1, CYP4V2, CYP7B1, CYSTM1, DACT1, DAGLA, DBNDD1, DBNDD2, DBP, DCAF16, DCBLD1, DCDC2, DDAH1, DDIAS, DDX60, DEGS1, DEK, DENND1C, DENND2B, DENND3, DEPDC1, DGCR6, DGKD, DHFR, DIAPH3, DIPK2A, DISC1, DLC1, DLG3, DMTF1, DNAJC9, DNMT1, DNMT3B, DOCK8, DPP4, DPYSL2, DRAM1, DSC3, DSG1, DSG3, DTD2, DTL, DTWD2, DUSP14, E2F1, E2F2, E2F5, E2F7, ECHDC2, ECT2, EDN1, EFNA5, EGLN3, EHD2, EID2, EIF2AK4, EIF4E3, EMILIN2, EMP2, ENAH, ENC1, ENPP1, ENTREP1, EPB41L2, EPCAM, EPHA2, EPHX1, EPOP, EPS8, ESPN, ETS1, ETV7, EVPL, EXO5, EXOG, EXPH5, F2R, F2RL1, F3, F8A1, FA2H, FABP7, FAM111A, FAM169A, FAM241B, FANCD2, FARP1, FAT1, FAXC, FBLN2, FBLN5, FBN1, FBN2, FBXO41, FER, FEZ1, FGF1, FGFR2, FHL1, FILIP1, FILIP1L, FKBP5, FLNA, FOLR1, FOXB1, FOXC1, FOXD1, FOXJ2, FOXL2, FOXL2NB, FOXM1, FOXO4, FOXP1, FOXP4, FRK, FRRS1L, FRY, FZD3, FZD5, FZD7, GALNT6, GAREM1, GAS1, GAS6, GAS7, GASK1B, GATD1, GBP1, GBP2, GBP3, GCHFR, GCLM, GCNT4, GDPD2, GFI1, GINS1, GJA1, GLIPR2, GMPR, GNB4, GPAT3, GPLD1, GPR143, GPR153, GPR155, GPR158, GPR176, GPR27, GPR37, GPR39, GPR87, GPRC5A, GPRC5B, GRAMD2A, GSPT2, GSTO1, GTF2I, GXYLT2, HACD2, HAND1, HDAC11, HDAC7, HELLS, HES4, HES6, HFE, HIVEP2, HJURP, HKDC1, HLA-B, HMGA1, HMGB2, HMGCLL1, HOOK1, HPRT1, HSPA1A, HSPA4L, HTR1D, IBA57, IFFO2, IFI16, IFI35, IFI6, IFIT1, IFIT3, IFITM1, IFITM3, IGFBP4, IGFBP7, IGFL1, IGSF9, IL15RA, IL18BP, IL27RA, IL2RG, IL32, IL6R, INA, INAFM2, INHBB, IQCJ-SCHIP1, IQGAP2, IRS1, IRS2, IRX4, ITGA2, ITGA6, ITGAM, ITGB4, ITGB6, JADE1, JAG1, JPH2, JUN, KANK1, KBTBD8, KCNC4, KCNK1, KCNK6, KHDRBS3, KIAA0513, KIAA1217, KIF11, KIF13B, KIF18B, KIF23, KIF2C, KIF4A, KIFC1, KIFC2, KLF2, KLF5, KLF7, KLK6, KREMEN2, KRT17, KRT80, LAMA1, LAMA3, LAMB3, LAMB4, LAMC2, LAMP3, LARGE2, LARP6, LAYN, LBH, LGALSL, LHX4, LIPH, LITAF, LMNB1, LMOD1, LPAR1, LRATD1, LRATD2, LRFN1, LRIG1, LRP2, LRP4, LRP5, LRRN1, LRRN4, LSR, LURAP1L, LYSMD2, MACC1, MAGEF1, MAGI1, MAGI3, MAP3K20, MAP6, MAP7D2, MAPK13, MAPKAPK3, MARCKS, MARCKSL1, MARK4, MARVELD2, MARVELD3, MAT1A, MATCAP2, MATN2, MAVS, MBOAT2, MBP, MCM5, MDC1, MEGF6, MEGF8, MEIOC, MET, MFHAS1, MFSD6, MICA, MIEF2, MITF, MKI67, MLLT3, MOCS1, MOXD1, MRPS9, MST1R, MSX1, MT-ATP6, MT-CO1, MT-CYB, MT-ND4, MT-ND4L, MT-ND6, MT2A, MUC1, MUC3A, MYADM, MYBL2, MYC, MYH14, MYL9, MYO15B, MYO16, MYO1D, MYO5C, MYO7A, MYORG, NAALAD2, NANOS1, NAXE, NBL1, NBPF20, NCAPG, NCAPH, NCF2, NCOA7, NDC80, NDUFS6, NECTIN2, NEDD1, NEDD4L, NEDD9, NEO1, NETO2, NF2, NFATC2, NFE2L3, NFKBIE, NFKBIZ, NHERF2, NHSL3, NIBAN1, NIPA1, NLGN2, NLRP2, NLRP3, NLRP7, NNT, NOL9, NOTCH1, NOTCH3, NPAS2, NPDC1, NPL, NPPB, NPTX1, NR2F2, NRK, NRP1, NSD2, NSMF, NUAK1, NUP210, NXN, NYNRIN, OAS1, OAS2, OAS3, OBSCN, OCLN, OGDHL, OLFML3, OLR1, OR2I1, ORC1, OSBPL3, OSBPL5, OSGIN1, OSR2, OVOL2, OXTR, PAGE4, PAK6, PALM2AKAP2, PAQR4, PARD3B, PARD6B, PARP14, PASK, PATJ, PCBP4, PCDH7, PCDHGC3, PCGF5, PCNT, PDGFA, PDLIM1, PDLIM3, PDLIM4, PEG10, PEG3, PER3, PGC, PHLPP2, PHTF1, PIEZO1, PIGM, PIK3CD, PIK3IP1, PIM2, PKMYT1, PLA2R1, PLAAT4, PLAGL1, PLAUR, PLCB4, PLCG2, PLCXD3, PLEKHA7, PLEKHG2, PLEKHO1, PLK1, PLK3, PLLP, PLS1, PLXNA1, PLXNB1, PMAIP1, PMP22, PNMA2, PNMA8A, PODXL, POLE, POLQ, POLR1A, POLR1B, POMGNT2, PPL, PPM1H, PPP1R14A, PRAG1, PRAP1, PRICKLE1, PRKAA2, PRKACB, PRKX, PRMT7, PROM1, PRPS2, PRR11, PRR19, PRR5L, PRRG4, PRSS12, PRSS23, PRXL2A, PSEN2, PSTPIP2, PTGR1, PTPRD, PTPRG, PTPRK, PTPRU, PWWP2A, RAB11FIP4, RAB19, RAD51, RAD51AP1, RAI1, RAMP1, RARRES1, RARRES2, RASGEF1B, RASSF2, RBBP8, RCAN1, REEP1, RELB, RESF1, RETREG1, RGL1, RGMA, RHBDF2, RHPN2, RIMS2, RIMS3, RMI2, RND3, RNF125, RNF128, RNF24, RNF43, ROR1, ROR2, RP2, RPS6KL1, RRAGD, RRM2, RTKN, RTL6, RUMY2, S100A10, S100A13, S100A16, S1PR3, SACK1B, SACS, SAMD4A, SAMD9, SAMHD1, SAPCD2, SATB1, SCD5, SCEL, SCHIP1, SCN3B, SCRN1, SCUBE3, SDSL, SECTM1, SELENOP, SEMA4D, SEMA5A, SEMA6A, SERPINF1, SFN, SGK3, SH3GL3, SH3RF2, SHB, SHCBP1, SHROOM3, SIRPB2, SIX4, SKA1, SLBP, SLC12A3, SLC12A7, SLC13A3, SLC15A2, SLC17A5, SLC18A3, SLC1A3, SLC1A4, SLC20A2, SLC22A23, SLC25A12, SLC25A23, SLC25A40, SLC26A2, SLC27A2, SLC35D1, SLC35G1, SLC40A1, SLC44A3, SLC46A1, SLC52A1, SLC68A1, SLC7A4, SLC7A6, SLC7A7, SLC9A7, SLCO2A1, SLCO3A1, SLPI, SMAD1, SMC4, SMO, SMOX, SMPDL3A, SNAI2, SNX29, SOCS4, SOD3, SORBS2, SOWAHB, SOX15, SOX9, SPAG5, SPATA18, SPATS2L, SPDL1, SPECC1, SPEG, SPIDR, SPINT1, SPINT2, SPR, SPTAN1, SPTBN1, SPTLC2, SRGAP1, SRRM2, ST14, ST6GALNAC1, STAP2, STC2, STIL, STMN3, STON2, STOX2, SULF2, SVIL, SYDE2, SYK, SYN3, SYNJ2BP, SYNM, SYT16, SYTL4, TACC1, TACC3, TACSTD2, TAGLN, TAPBP, TBC1D16, TBL1X, TBX2, TCF19, TEAD4, TEDC1, TENT5B, TFE3, TGFA, TGFB3, TGFBI, TGFBR1, TGIF2, THBS1, THEM6, THRA, TIMP3, TIPIN, TJP1, TK1, TKFC, TLR3, TM7SF2, TM7SF3, TMC5, TMEM106C, TMEM125, TMEM131L, TMEM158, TMEM51, TMEM52B, TMEM64, TMEM98, TMPRSS2, TMT1A, TMX4, TNF, TNFRSF10C, TNFRSF19, TNFRSF9, TNFSF9, TNNT2, TNRC6B, TOB1, TOM1L1, TONSL, TOP2A, TOP6BL, TOR4A, TP53, TP63, TPRN, TPX2, TRIM16, TRIM2, TRIM22, TRIM29, TRIM32, TRIM44, TRIM8, TRNP1, TROAP, TSPAN1, TSPAN15, TSPAN2, TSPAN4, TSPAN5, TTC12, TTF2, TTK, TUBA1A, TUBB2B, TYMS, UACA, UBD, UBE2C, UGCG, UHRF1, USF3, USP2, USP28, USP44, USP53, USP54, UTRN, VASN, VCL, VGF, VLDLR, VSTM2L, WDR25, WDR64, WDR7, WNT10A, WNT5A, WNT6, WNT7B, WNT9A, WSCD1, XAF1, YWHAH, ZBED2, ZBTB4, ZBTB7C, ZC3H12C, ZDHHC14, ZFHX3, ZMAT3, ZMIZ2, ZMYND11, ZNF136, ZNF142, ZNF185, ZNF219, ZNF229, ZNF367, ZNF37A, ZNF445, ZNF462, ZNF473, ZNF550, ZNF566, ZNF579, ZNF780B, ZNF799, ZSCAN31
Column: 41467_2024_45669_MOESM7_ESM.xlsx-Sheet1-Unnamed_2

Genes (600): AADACL3, ABCA7, ABCG2, ABHD17C, ABLIM2, ABTB1, ACAN, ACKR3, ACSL4, ACVRL1, ADAM12, ADAM19, ADAM28, ADAMTS20, ADAMTS6, ADAMTSL1, ADAP2, ADCY5, ADCY7, ADGRG6, ADGRV1, ADM, AFAP1, AFF1, AGPAT5, AIF1L, AK5, ALDH18A1, ALDH3B2, ALPL, ALPP, AMDHD2, AMIGO2, AMPD3, AMZ1, ANGPTL4, ANKDD1A, ANKRD13D, ANKRD24, ANO1, ANTXR2, ANXA4, AP3S1, APBB1IP, APOBEC2, APOC1, APOL4, AQP11, AQP9, ARHGAP24, ARL5A, ARPC1B, ASB2, ASCL2, ASS1, ATOH8, ATOSB, ATP2C2, B3GNT7, BAD, BCKDHB, BGN, BPGM, C1QTNF12, C2orf72, C5AR1, C8G, CA2, CALHM2, CALHM3, CALU, CAMK2N1, CARD16, CASP4, CATSPERZ, CBFA2T3, CBLB, CCDC80, CCNE1, CCSAP, CD200, CD55, CD63, CD7, CEBPA, CEBPB, CEP85, CERS5, CFAP251, CGA, CGB1, CGB2, CGB3, CGB5, CGB7, CGB8, CGREF1, CHAC1, CHCHD10, CHODL, CHRNE, CHST11, CHST7, CHSY1, CILP2, CISH, CKAP4, CKMT1A, CKMT1B, CLEC11A, CLEC7A, CLIC3, CLIC4, CLIP2, CLK1, CLK2, CLMB, CLMN, CMKLR2, CNPY2, COL21A1, COL4A3, COL5A2, COL9A3, CORO7, COXFA4L3, CPED1, CPM, CRABP2, CRAT, CRCT1, CRH, CRISPLD1, CRYAB, CRYBG1, CSF2RB, CSGALNACT1, CSH1, CSH2, CSNK1E, CST1, CTAGE6, CTSA, CXCR4, CXXC5, CYP11A1, CYP19A1, CYP1B1, CYS1, DDIT4, DEF6, DENND1A, DENND2D, DEPDC7, DGKI, DHRS13, DHRS2, DHRS3, DHX32, DIO2, DLX5, DLX6, DNAH6, DNMT3L, DOCK11, DPEP1, DSEL, DUOX1, DUSP5, EBI3, EFNA1, EFS, EGFL7, EHD3, ELK1, ELMO1, ELOVL2, ENDOU, ENG, ENTPD1, ERRFI1, ESAM, ESRRA, ETV4, EVA1A, EVA1B, EXTL1, F8A2, FAM107B, FAM131A, FAM162B, FAM219A, FAM43A, FAM78A, FAM81A, FAM89A, FANCE, FDX1, FGF18, FGFR3, FHOD3, FIGNL2, FKBP2, FKBP7, FLT1, FLT4, FOS, FST, FSTL3, GADD45G, GAL3ST4, GALK1, GALNT2, GAST, GDF15, GFPT2, GGH, GH2, GLRX, GLUL, GNB1L, GNE, GNG11, GNG4, GOLT1A, GPC3, GPNMB, GPR132, GPR146, GPRC5C, GPT2, GRAMD1A, GRAMD1B, GREM2, GRK3, GRK5, GSTA3, GSTA4, H1-2, H2AC25, HACL2, HAPLN3, HAS3, HBZ, HDAC5, HES1, HLA-G, HOMER2, HOPX, HPGD, HPN, HPSE, HS3ST1, HS3ST3B1, HSD17B4, HSH2D, HTRA1, HTRA4, HUNK, HYAL1, ICAM3, ID3, IDH2, IER2, IER5, IER5L, IFNAR2, IFT20, IGFL3, IGSF5, IGSF8, IL10RA, IL11RA, IL20RA, IMPA2, INHA, INO80C, INTU, IQSEC2, ISG20, ISM2, ITGA1, ITLN1, ITM2B, JAM3, JAZF1, JRK, JSRP1, JUNB, KCNE5, KCNF1, KCNK12, KCNK4, KCNS3, KCTD13, KDELR3, KIAA1671, KISS1, KISS1R, KRT81, KRT86, LAIR2, LAMA4, LBP, LCE5A, LEP, LGALS1, LGALS13, LHB, LHFPL6, LIMS4, LIN28A, LMAN1, LOXL1, LPCAT2, LRP8, LRRC32, LRRC8C, LTF, LVRN, LY6K, LYPD5, MAFF, MAMDC2, MAN1C1, MAOA, MAPK10, MAPK9, MARS1, MCAM, METRNL, MEX3B, MFAP2, MFAP5, MFSD2A, MGAT1, MGAT5, MGAT5B, MICALL2, MISP3, MLPH, MMP11, MMP15, MMP2, MOCOS, MOGS, MORN3, MRC2, MRLN, MROH6, MST1, MTMR10, MTMR11, MTMR4, MUCL1, MXRA8, MYH6, MYL4, MYLK, N4BP3, NAALADL2, NAB2, NCALD, NCCRP1, NCF4, NEURL1, NIM1K, NMRK2, NOTUM, NPR1, NR4A1, NT5DC4, NT5E, NUP160, NXPH3, OAF, ODAPH, OSBPL6, OTOF, OTOGL, PAEP, PAG1, PALM, PAPPA, PAPPA2, PCDH1, PCOLCE2, PCP4L1, PCSK6, PDCD4, PDE4D, PDE6H, PDIA5, PDK1, PDXK, PELO, PGF, PGM1, PHYHIP, PHYHIPL, PID1, PIK3AP1, PIK3C2B, PIM3, PIP4P2, PIPOX, PIWIL3, PKN1, PKP1, PLA2G2F, PLA2G6, PLA2G7, PLAAT5, PLAC8, PLB1, PLCD4, PLCXD2, PLIN4, PLOD2, PLPPR3, PLTP, PLXDC2, PORCN, POSTN, PPM1N, PPP1R14B, PPP4R4, PRCP, PRKAR2B, PRKCZ, PRKG1, PRLR, PROCR, PROS1, PRSS21, PRSS22, PRSS27, PRSS41, PRUNE2, PSCA, PSG2, PSG3, PSG4, PSG5, PSG6, PSG9, PTGDS, PTGER3, PTH1R, PTK2B, PTS, PXDC1, PXYLP1, PYCR1, QSOX1, RAB20, RAB3C, RAB4B, RAC3, RANGRF, RAP1GAP, RAPGEF3, RASA4B, RBM24, RCOR2, RECK, REPS2, RGL2, RHOBTB3, RIMKLB, RNF145, RNF157, RYBP, S100A9, S100P, SBSN, SCARF2, SCUBE1, SDC1, SDF2L1, SEMA3B, SEMA3E, SEMA4B, SEMA4C, SEMA6B, SEPTIN3, SEZ6, SFRP1, SGPP2, SGSM1, SH2D5, SH3GLB2, SHF, SLC16A3, SLC16A9, SLC2A10, SLC2A11, SLC2A13, SLC2A5, SLC30A2, SLC38A2, SLC39A6, SLC44A1, SLC4A11, SLC4A7, SLC6A15, SLC6A17, SLC6A19, SLC6A2, SLC6A3, SLCO4A1, SMIM11, SMIM43, SMYD3, SNTB1, SORL1, SOX18, SPAG4, SPARC, SPATA13, SPCS3, SPDEF, SPDYE17, SPDYE8, SPIRE2, SPON2, SPRY4, SRCIN1, ST3GAL1, ST3GAL2, ST3GAL4, ST3GAL6, STK17A, STRA6, STX10, STX11, SUSD2, SUV39H2, SVEP1, SYBU, SYDE1, SYNE3, SYT12, TACR3, TBC1D1, TDRD6, TECR, TFPI, TFPI2, TGFB1, TGFBR3, TGM2, THOP1, THSD4, TIMP2, TLE5, TM4SF1, TMCO4, TMED7-TICAM2, TMEM117, TMEM120B, TMEM256, TMEM45A, TMEM74B, TMEM91, TNFAIP2, TNS4, TOMM20, TPGS2, TRAPPC14, TREM1, TREML2, TRIM55, TRPV6, TSC22D1, TSPO, TTC39C, TTC7B, TUB, UBALD2, UBASH3B, UBXN10, ULK4, UPK3BL1, USP3, UXS1, VCAN, VWF, WDR45, WDR72, WDR86, WIPF1, WNT7A, WNT9B, XBP1, XG, YPEL4, ZFP1, ZNF439, ZNF554
Column: 41467_2024_45669_MOESM7_ESM.xlsx-Sheet1-Unnamed_3

Genes (709): ABCA1, ABCG1, ABHD2, ABLIM1, ACHE, ACOT7, ACOXL, ACSF3, ACSS1, ACTA1, ACVR1B, ADGRF4, ADGRG1, ADGRL3, ADHFE1, ADORA2A, AFAP1L2, AGAP1, AGPAT3, AHR, AIFM2, AIG1, AKAP12, ALDH3A2, ALOX5, ANKH, ANKRD1, ANKRD33B, ANKRD44, ANKRD65, ANLN, ANOS1, ANXA3, ANXA8, ANXA8L1, AP1S3, APBB1, APMAP, APOBEC3B, APOBEC3C, APOE, APOL1, ARAP2, ARHGAP11A, ARHGAP18, ARHGAP22, ARHGAP35, ARHGAP40, ARHGEF40, ARL15, ARL17A, ARNT2, ARRB1, ART4, ASAP2, ASB2, ASDURF, ASNS, ATP12A, ATP8B1, AURKA, AXL, B4GALNT3, B4GALT6, BAMBI, BCAM, BCAN, BCL2L1, BDKRB2, BEND7, BEST1, BEX2, BICDL2, BID, BIRC3, BIRC5, BLOC1S2, BMP6, BMP7, BMPR1A, BNIPL, BSPRY, BTBD3, BTG2, BTN2A2, BUB1, C19orf33, C1S, C1orf116, C3orf52, C6orf132, CA12, CACNA2D3, CACNG4, CADM1, CARD11, CAVIN1, CAVIN2, CBS, CBX6, CCDC102A, CCDC24, CCL28, CCN1, CCNA2, CCNB2, CCND2, CD44, CD69, CD74, CD83, CD99, CDA, CDC20, CDC25A, CDC25B, CDC6, CDCA2, CDCA3, CDCA5, CDCA7, CDCA8, CDCP1, CDK1, CDK14, CDK6, CDKN1A, CEACAM19, CEMIP2, CENPA, CENPU, CEP55, CERS4, CFB, CFD, CGN, CHDH, CHST6, CLCN4, CLDN1, CLDN11, CLDN3, CLDN6, CLTRN, CLU, CMTM7, CNBD2, CNGB1, CNN1, CNN3, CNOT12, CNTNAP1, COL17A1, CORO2B, COX7C, CRB3, CREG2, CRIP1, CROT, CRYBG2, CSF1, CSPG5, CST6, CTAGE15, CTH, CUEDC1, CUZD1, CX3CL1, CXADR, CXCL16, CXCL5, CYGB, CYP1B1, CYP2S1, CYP7B1, CYSTM1, DBNDD1, DBNDD2, DCDC2, DDAH1, DDB2, DDIAS, DDIT3, DENND2B, DEPDC1, DEPDC1B, DEPP1, DGKD, DHFR, DIAPH3, DIPK2A, DLG3, DLGAP5, DNAJB5, DNMT3B, DPEP2, DPP4, DRAM1, DSC3, DSG3, DTL, DUSP14, ECHDC2, ECM1, EDN1, EFNA5, EGLN3, EGR1, EHBP1L1, EID2, EIF4E3, ELOVL6, EMP2, EMP3, ENC1, ENPEP, ENPP4, ENTREP1, EPB41L2, EPCAM, EPHB4, EPOP, ERV3-1, ETS1, ETS2, ETV7, EVPL, F2R, F2RL1, F3, FABP7, FAM169A, FAM20A, FAM25A, FANCD2, FAT1, FAXC, FBLN2, FBXL16, FEZ1, FGF1, FGFBP1, FGFR2, FILIP1, FILIP1L, FOLR1, FOXM1, FRMD4B, FRMD6, FRY, FUT3, FYB2, FZD5, FZD6, GAREM1, GAS1, GAS6, GAS7, GASK1B, GBP3, GCNT2, GCNT4, GDPD2, GINS1, GINS2, GJA1, GJB3, GJB4, GJB5, GLIPR2, GNA15, GPAT3, GPR143, GPR176, GPR87, GPRASP2, GPRC5A, GPRC5B, GRM4, GTF2I, GTSE1, GXYLT2, HBEGF, HDAC9, HIVEP2, HJURP, HKDC1, HMGA1, HMGB2, HMMR, HOOK1, HSD11B2, HSPA4L, HTR1D, IFFO2, IFI27, IFI6, IFITM1, IGDCC4, IGFBP4, IGFL1, IL18BP, IL1A, IL20RB, IL27RA, IL2RG, IL32, IL6, INA, INAFM2, INHBA, INPP1, IQGAP3, IRF6, IRS1, IRX4, ITGA2, ITGAM, ITGB3, ITGB4, ITGB6, JAG1, JCAD, JPH2, JUN, KBTBD8, KCNG1, KHK, KIAA0040, KIF20A, KIF2C, KIF4A, KIFC1, KLF7, KLHDC7B, KRT17, KRT23, KRT6A, KRT80, L1CAM, LAMA3, LAMB3, LAMB4, LAMC2, LAMP3, LARGE2, LARP6, LCN2, LDAF1, LETM2, LGALS14, LITAF, LOXL4, LPAR1, LRATD2, LRFN1, LRP11, LRP4, LRP5, LRRC42, LRRN1, LTB, LURAP1L, LYNX1, LYPD2, LYSMD2, LZTS3, MACC1, MAPK13, MAPKAPK3, MARCHF4, MARCHF9, MARVELD2, MARVELD3, MDM4, MEGF6, MEST, MET, MFSD6, MIEF2, MIF4GD, MITF, MKI67, MMP23B, MOB3C, MOCS1, MPC2, MSANTD3, MSANTD3-TMEFF1, MSLN, MST1R, MT2A, MUC1, MUC3A, MXD1, MYBL1, MYBL2, MYH14, MYL9, MYO16, MYO1D, MYO5C, MYO7A, MYORG, MYSM1, NANOS1, NAXE, NBL1, NCAPG, NCAPH, NCOA7, NDC80, NDUFS6, NEDD4L, NEDD9, NEK2, NFATC2, NFE2L3, NFKBIE, NFKBIZ, NGF, NIBAN1, NIPA1, NLRP10, NLRP3, NLRP7, NNT, NOTCH1, NPDC1, NPFFR2, NPPB, NR1H3, NR2F2, NRK, NRP2, NRTN, NSD2, NTF4, NUPR1, NXN, NYNRIN, OAS1, OAS2, OAS3, OBSCN, OCLN, OGDHL, OLFML2A, OLFML3, OLR1, OSBPL3, OSBPL5, OSGIN1, OSMR, OXTR, PAK6, PARD6A, PARD6B, PATJ, PCBP4, PCDH1, PCDH12, PCDH7, PCGF5, PCK2, PCMTD2, PDGFA, PDLIM1, PDLIM3, PER3, PHLDA1, PHLPP2, PIK3CD, PIP5K1B, PLA2G4C, PLAAT4, PLAU, PLAUR, PLCB4, PLCXD3, PLEKHA7, PLK1, PLK3, PLLP, PLPP3, PLS1, PMAIP1, PODXL, PPL, PPM1H, PPP1R14A, PRKAA2, PRKX, PROM1, PRR5L, PRSS12, PRSS23, PSAT1, PSEN2, PSG1, PSG11, PSG2, PSG8, PSPH, PSTPIP2, PTPRD, PTPRK, PWWP2A, PYCARD, RAB11FIP4, RAB19, RAB36, RAD51AP1, RAMP1, RARRES1, RARRES2, RBBP8, RCAN1, RELB, RETREG1, RGMA, RIMS2, RIPOR2, RND3, ROR2, RP2, RRAD, RRM1, RTKN, RTL6, RUMY2, S100A13, S100A16, S100A9, SAMD9L, SAMHD1, SATB1, SCD5, SCEL, SCHIP1, SCRN1, SDCBP2, SDSL, SECTM1, SERPINB2, SERPINB8, SFI1, SFN, SGK1, SH2D4A, SH3GL3, SH3RF2, SH3TC2, SHB, SHCBP1, SIRPA, SIRPB2, SKA1, SLC15A2, SLC16A13, SLC17A5, SLC18A3, SLC1A3, SLC1A4, SLC20A2, SLC22A11, SLC22A23, SLC25A23, SLC25A30, SLC26A2, SLC2A6, SLC35D1, SLC40A1, SLC44A3, SLC45A4, SLC46A1, SLC52A1, SLC68A1, SLC7A4, SLC7A6, SLC7A7, SLC8A2, SLC9A2, SLC9A7, SLCO2A1, SLCO3A1, SMIM30, SMPDL3A, SMPDL3B, SNAI2, SNX29, SOCS1, SORCS2, SOWAHB, SOX15, SOX7, SOX9, SPATA18, SPTBN1, ST14, STAP2, STC2, STEAP1B, STING1, STMN3, STON2, SUGCT, SULF2, SVIP, SYK, SYN3, TACC3, TACSTD2, TAGLN, TBL1X, TCL1B, TEAD4, TEDC1, TGFA, TGFBI, TGM1, THBS1, TK1, TKFC, TLR3, TLR7, TM7SF2, TM7SF3, TMC5, TMCC2, TMEM106C, TMEM125, TMEM131L, TMEM140, TMEM170B, TMEM200B, TMEM236, TMEM265, TMEM38A, TMEM40, TMEM51, TMEM52B, TMPRSS2, TMT1A, TNF, TNFRSF10C, TNFRSF19, TNFRSF9, TNFSF12, TNFSF15, TNFSF9, TNIP1, TNNT2, TNNT3, TOB1, TOM1L1, TOP2A, TOR4A, TP63, TPPP3, TPST2, TPX2, TREML2, TRIM16, TRIM2, TRIM29, TRIM44, TRIP13, TROAP, TSKS, TSPAN1, TSPAN15, TSPAN2, TSPAN4, TUBA1A, TUBA4A, TUBB2B, TWIST1, TYMS, UACA, UBD, UBE2C, UPK2, UPP1, USP28, USP53, UTRN, VASN, VSTM2L, WARS1, WFDC2, WNT10A, WNT5A, WNT6, WNT7B, WNT9A, WWC1, XAF1, XKRX, ZBED2, ZC3H12A, ZDHHC14, ZFHX2, ZMYND11, ZNF117, ZNF185, ZNF219, ZNF37A, ZNF827
Column: 41467_2024_45669_MOESM7_ESM.xlsx-Sheet1-Unnamed_4

Paper: PMC10861538 (part 5 of 7)
